Paper: PMC11154219
Source: Rummagene, which extracts columns of genes from supplementary tables. Genes are given as human symbols even where the study used another organism, and not in the table's order.

Column: main.nxml-Table_5-Function
Genes (10): F7 F2 F8 F10 F3 F5 F9 F11 ATP5PF F12
